Paper: PMC11180929
Gene lists read by software from the paper's tables and supplementary files (Rummagene). Names were converted to human gene symbols, whatever the organism studied; row order is not kept.

Column: ALZ-20-3864-s003.xlsx-Table_S1-Unnamed_4; ALZ-20-3864-s003.xlsx-Table_S2-Unnamed_4; ALZ-20-3864-s003.xlsx-Table_S3-Unnamed_6; ALZ-20-3864-s003.xlsx-Table_S4-Unnamed_7; ALZ-20-3864-s003.xlsx-Table_S6-Unnamed_6; and 1 more
Genes (78): MME, TSPOAP1, SNX1, SIGLEC11, ABCA7, SEC61G, FERMT2, CTSB, EPHA1, TSPAN14, UMAD1, TNIP1, SPI1, ADAMTS1, LILRB2, RBCK1, GRN, NCK2, SPPL2A, FOXF1, BIN1, PLCG2, PRKD3, MS4A4A, TPCN1, TREM2, CD2AP, PLEKHA1, PTK2B, TMEM106B, APP, HS3ST5, ACE, COX7C, KLF16, MAF, IL34, SHARPIN, SPDYE3, RHOH, BLNK, SLC2A4RG, CR1, CLNK, UNC5CL, IDUA, APOE, USP6NL, ANKH, SCIMP, EPDR1, RIN3, CASS4, SORL1, HLA-DQA1, EED, INPP5D, TREML2, MINDY2, PRDM7, ABCA1, BCKDK, CTSH, ICA1, WDR81, CD33, WNT3, SORT1, ABI3, ADAM17, APH1B, WDR12, DOC2A, JAZF1, ANK3, CLU, RASGEF1C, MYO15A

Column: ALZ-20-3864-s003.xlsx-Table_S5-Unnamed_2
Genes (77): ANK3, TMEM106B, INPP5D, ANKH, CD2AP, USP6NL, TNIP1, TREML2, CASS4, SPI1, LILRB2, UMAD1, SORL1, SNX1, WDR81, HLA-DQA1, MYO15A, SHARPIN, MINDY2, ABCA1, CR1, PRDM7, BCKDK, ADAM17, CTSH, PLCG2, UNC5CL, EPDR1, COX7C, SORT1, CLU, JAZF1, EPHA1, GRN, ABI3, PLEKHA1, CLNK, APP, SPPL2A, APH1B, TSPOAP1, MME, SPDYE3, WDR12, TREM2, HS3ST5, NCK2, BIN1, KLF16, EED, WNT3, SCIMP, RASGEF1C, RHOH, PTK2B, BLNK, IDUA, FERMT2, ACE, SEC61G, TPCN1, IL34, CD33, RBCK1, CTSB, PRKD3, FOXF1, MS4A4A, SLC2A4RG, SLC24A4, MAF, TSPAN14, ICA1, ADAMTS1, SIGLEC11, ABCA7, DOC2A

Column: ALZ-20-3864-s003.xlsx-Table_S9-Unnamed_2
Genes (61): KLF16, MS4A4A, SLC2A4RG, USP6NL, SPDYE3, ACE, SIGLEC11, APP, ADAM17, CD33, BCKDK, SEC61G, PLEKHA1, SCIMP, HLA-DQA1, TSPAN14, SORL1, RASGEF1C, ABI3, GRN, MAF, CTSH, MINDY2, ABCA1, CLU, INPP5D, UMAD1, EPHA1, CASS4, FERMT2, EED, CR1, PRKD3, MYO15A, BLNK, HS3ST5, IL34, TREM2, RHOH, NCK2, PLCG2, COX7C, CTSB, ABCA7, JAZF1, EPDR1, BIN1, ANK3, WDR81, ANKH, CD2AP, APH1B, WDR12, LILRB2, CLNK, TSPOAP1, MME, IDUA, RBCK1, PTK2B, RIN3

Column: ALZ-20-3864-s003.xlsx-Table_S10-Unnamed_7
Genes (12): EPHA1, UMAD1, FAM171A2, CR1, CD2AP, ZBTB46, SLC24A4, PRKD3, EPDR1, WDR12, ABCA7, RBCK1
